Paper: PMC11236317
Source: Rummagene, which extracts columns of genes from supplementary tables. Genes are given as human symbols even where the study used another organism, and not in the table's order.

Column: aging-16-205930-s001.pdf-0-SLC2A2
Genes (62): CSNK1E, KMT2A, NPAS2, NR1D2, RORA, RAI1, PROK2, RBM4, NPY, EP300, AANAT, CIPC, PPP1CB, BTRC, OPN4, KDM2A, PER2, USP2, ID2, PPP1CA, PASD1, CRY1, RORB, THRAP3, NONO, CREBBP, CLOCK, PPP1CC, CSNK1D, BMAL1, BHLHE41, PER1, EZH2, RBP2, BMAL2, RORC, CIART, TIMELESS, NFIL3, GSK3B, CSNK2A1, NOCT, MEF2D, NCOA2, PER3, NRIP1, CREB1, SIRT1, TP53, CRTC1, PPARA, MTNR1A, NR3C1, CRY2, KDM5A, FBXL3, NAMPT, DBP, NR1D1, SERPINE1, HDAC3, BHLHE40

Column: aging-16-205930-s001.pdf-0-SUMO3
Genes (62): PPAT, GPR50, SUGP1, YWHAE, PLCB4, GFPT1, PRNP, HBB, GNB3, FDFT1, HELZ2, SREBF1, RACK1, PLAT, NFKB2, TIPIN, ATF2, PSMC4, FASN, TXN, PDE6B, APOB, THBS1, EXOC1, XPO1, TGS1, CLTC, EPAS1, GRP, GLO1, ACADS, YWHAZ, SIN3A, CHD9, MAGED1, HSPA8, TBL1X, RASD1, SPR, APP, AFF2, LRPPRC, PPP2R1B, PAICS, MATR3, DRD4, YTHDF2, BDNF, ADORA1, DNAJA1, APOA1, HAT1, CALB1, ENOX2, ATOH7, SLC41A1, CEBPA, KITLG, WDR5, PRKDC, GPR176, VCP

Column: aging-16-205930-s001.pdf-0-SYNCRIP
Genes (62): PCCB, HMGA1, CRTC3, PDIA6, NME1, MAX, SLC10A2, H2BC11, CCL2, NUCLEOLIN, ALDOA, CYB5R3, HSPA5, FOXO1, NME2, ZPBP2, CS, CBX3, ACACA, METTL14, HSP90B1, PRKD1, TH, LEPR, TDRKH, PRMT1, PGK1, HSPA1A, NHERF4, PRKD3, ENO1, ADRB1, AVPR1A, HSD17B10, MAPK14, APOE, HADHA, RPL36, HK1, GNAQ, CAPZB, CRTC2, PSME2, RPL39, MDH2, SST, GPI, HSF1, PCCA, MCCC1, KAT8, VDAC1, SUV39H1, TLN1, RPS19, LMNA, RGS16, ZNF44, COPS2, MCCC2, P4HB, PPP2R5D

Column: aging-16-205930-s001.pdf-0-CCT7
Genes (62): RAB1A, SLC2A1, RAN, SHBG, ERN1, SMCHD1, PSMC1, CRHR1, PRDX2, HNRNPK, VRK3, RPS14, CES1, EIF3E, NPY2R, PSMC2, WDR77, RPS2, USF1, SSB, RAB5B, HNRNPH3, UBR5, TAGLN2, ADAR, NOS2, ORMDL3, HTT, MAGEC1, CDKN2A, AGRP, APMAP, AURKAIP1, MAP2K7, HID1, RUVBL2, RALY, TMPO, BGLAP, RPS17, ADCY1, SRC, RUVBL1, ZBTB17, HRAS, ATF1, HBA2, SEPTIN7, SLC16A1, PRDX1, RPL10, NAGLU, RANBP2, PRKAA2, ATG7, TRAF2, CDKN1A, AHNAK, ARNT2, HES1, CPNE9, NOS1

Column: aging-16-205930-s001.pdf-0-CCNE1
Genes (62): MMP3, SLC6A3, NPSR1, DLGAP1, FOXP3, GIP, ATR, TUBB, STAR, HTR2C, TLR4, SLC9A3, NUP98, CNP, TF, YWHAB, MCM5, ABCB1, UCP3, MT1F, PEBP1, EEF1A2, NPM1, STAT3, HELLS, HNRNPH1, CELF2, ATP1A3, MITF, SERPINF2, ETV6, ATP1A1, PGR, C1QBP, RGS20, CRKL, RAE1, PIK3R2, PEMT, CHI3L1, EPO, GAST, XPA, SLC5A1, YWHAH, IMMT, YWHAQ, APC, SUV39H2, PPP2CA, TUFM, MCM4, EIF4A1, NASP, HBA1, SLC12A2, IFNA1, GSTP1, DICER1, CGA, MAFK, COPA

Column: aging-16-205930-s001.pdf-0-CSMD1
Genes (62): MAOA, CAMK1, AQP3, NR1I2, PSMA4, ADIPOR1, EYA1, SLC46A1, FGF21, SKP2, RPA2, OLFML3, H2BC15, VRK2, MYRIP, PSME1, RYR2, GSR, RPS6KA1, CYP19A1, ABCB7, GGT1, CYP2E1, NCAM1, NR6A1, GPT, PSMB1, GNA11, ATM, CHRM3, OPCML, FHIT, ANP32A, SNCA, NR1H3, SERPINA7, CUL3, TAC1, IGFBP7, CCL4, ADIPOR2, THPO, PSMD12, SPSB1, ATG14, JAK2, JUND, MAGEC2, GCK, DNAH8, ESRRB, PDE4D, PROKR2, RHOA, TGFB2, AR, PIGF, FBXL17, CAT, RB1, NECTIN1, ANGPTL2

Column: aging-16-205930-s001.pdf-0-PPARGC1A
Genes (62): RBPMS, PRKAR1A, KCNC2, NEUROD1, TBL3, ST3GAL1, AHRR, LOC102724428, PRKG1, GFRA1, APOH, HTR1B, MYBBP1A, CYP2A6, MAPK3, EIF4G2, NCOA4, MTHFR, DAZAP2, TERT, ITPK1, ZNF174, GRM1, ADORA2A, CSNK1A1L, MIF, OGG1, BTG1, LDHD, PURA, ZFR, LEMD3, EPHB2, TAB2, STX1A, MMADHC, TRIM35, CLDN5, MYF6, TNFRSF11A, CST3, NCKAP1, UBE2O, HLA-DQB1, TNPO1, PBRM1, USP38, PRKN, CDKN1B, ZNF207, ING3, PTCH1, HNRNPA2B1, UCHL5, STBD1, NCOR2, QTMAN, COPS6, SNRNP200, TRIP12, HCRTR1, CALCA

Column: aging-16-205930-s001.pdf-0-DDIT3
Genes (62): SYP, PIK3C2A, COL9A1, RNF19A, CBLB, MRE11, DDC, LRRC4C, BAX, RND3, SRD5A1, PPOX, FOXN3, RGS6, XDH, NCOA7, EPB41, ATF3, RPL3, HUS1, SEC23IP, IRX1, HABP2, ATP10B, NAALADL2, MEF2A, NTM, GUSB, ANKS1B, PTGDR, PCNA, GRIK1, ARRB1, PRKCB, PNPLA3, CD180, TOB1, ADRB2, PSME4, DOCK4, NXPH1, USP30, GRM7, GLUL, SORCS1, DRD3, CYP11B2, DSCAM, RRAS2, ARL4A, IL4, FANCL, KDM1A, PTPRT, ATRIP, NPAS3, IGF1R, OPHN1, QKI, CEBPG, PRDX6, TRPA1

Column: aging-16-205930-s001.pdf-0-CBL
Genes (62): AFP, DNAJC2, ADCY8, ABHD5, TSC2, MANBA, ZNF423, GADD45A, SPRY2, SIM1, HS3ST2, HMGCR, CA14, PTGR2, GAPVD1, ARID1A, TUBA1B, YIF1A, NRARP, BRINP1, FABP7, GATD3, BLMH, CYP51A1, SEM1, NFE2, ALDH6A1, CCS, SLC25A17, MED9, RABGEF1, MEIS1, TAC3, NUDT3, CYP11B1, SPTSSB, FOSB, GRM5, DCP2, PRKCD, MMP9, RHOD, KCNQ1, ADSL, CHD4, CEBPE, ITGB1, HIKESHI, AK5, PPM1L, RAP1GAP, BRMS1, ERI1, ANKK1, SELE, MTAP, COQ10B, CYP3A4, MT2A, SCYL1, HEBP1, XBP1

Column: aging-16-205930-s001.pdf-0-CREB3L3
Genes (62): SLC25A27, HAS3, AKT1, IRF4, SULT2A1, PKLR, MC4R, CXCL8, TELO2, ENY2, MECR, PIK3CG, HSPA4, GBA1, KIF11, MTARC2, SRPRB, MPO, H1-5, SERINC1, GRIK2, ABCC3, YTHDC1, SSBP1, DUSP6, DHX29, UCP1, PANK2, TRH, TPO, H3-3B, INTS2, ACSF3, OPRM1, INPP5D, FUT5, CIDEC, KCNG2, ODC1, HTR3A, PFKP, PDE4A, TET2, BRWD1, TRPV5, KMT5B, DGKQ, B4GALT2, BAD, NMNAT1, EXOSC4, NR5A2, LPL, EHMT2, IKBKB, FFAR1, SCN1A, TRPV6, HPGDS, MMP2, CDK6, PIK3R5

Column: aging-16-205930-s001.pdf-0-KMT2D
Genes (62): UCP2, ADRA2C, OSBP, ARF1, WEE1, FDX1, IL6R, FBXL14, SULT1A1, LBR, GUCA2B, FABP4, AKR1B1, CYP17A1, IDS, MCL1, JUNB, DIO3, EXOSC2, EGF, VAMP2, EXOSC5, ICAM1, CLSPN, CACNA1A, GLDC, GJA1, HADHB, CYP1B1, PDK4, FBP2, DUSP4, AADAC, FBP1, CDK2, RPA1, RBP4, RBP1, ADD1, FXN, EGFR, NAT2, AOC1, FBXO31, MAOB, DIO1, CDC25A, TNRC6A, IFNB1, ADH7, DDAH1, ADK, CYP1A1, CALB2, AK1, HDC, SULT2B1, EXOSC3, BRD4, CAVIN2, FADS1, ACACB

Column: aging-16-205930-s001.pdf-0-PI4KA
Genes (62): EBP, CIAO2B, VAPB, EMD, GNAI2, WAPL, SLC3A2, PDK1, FDXR, BAZ1B, GNB2, ATP6V0B, RAD21, GGT7, SMC3, ATIC, ATP5MC3, GPT2, GATAD2B, ATP5F1D, RNF40, HNRNPA0, ENO2, PTPN13, PCBD1, ABHD14B, PFKFB3, ADCY3, BAZ1A, GNAI1, SDHD, HSD17B4, CDC16, BCKDK, CTBP2, TINF2, CTPS1, SLC2A3, PI4KB, SDC4, AGMO, CUL7, EBF1, GNB4, MMS19, GLYATL1, CHD2, APRT, ST3GAL4, HMGN2, CTPS2, HPRT1, ITPR3, SUCLA2, DDHD2, MTMR6, CYP7B1, HDAC10, MT1A, SULT1A2, GBA2, ENPP2

Column: aging-16-205930-s001.pdf-1-CREM
Genes (50): HCRT, KLF10, HUWE1, PRKAA1, CSF2, SIK1, PRKCG, DDB1, KAT5, METTL3, SPSB4, IL6, LEP, NR0B2, MAPK10, TNF, HIF1A, VIPR2, SFPQ, PRL, KLF15, CUL1, NCOR1, CDK5, PHLPP1, IMPDH2, KAT2B, PIWIL2, CA6, ID1, NMU, ADCYAP1, SIRT6, AHR, UBE3A, INS, SKP1, RBM4B, MAPK9, USP9X, HNF4A, ASS1, CRX, MTA1, VIP, MAGEL2, DDA1, MAPK8, ID3, MTNR1B

Column: aging-16-205930-s001.pdf-1-MEF2C
Genes (50): PSMD2, TRIM28, CKAP4, SENP1, UBA52, CHEK1, CACUL1, CD36, CPNE8, MCM3, UBC, G6PD, CCT2, PSMC6, PIWIL1, CCT8, ADCY10, RPS6, PRKG2, CCK, DCAF11, NTS, CTNNB1, FBXL15, CPT1A, HERC2, EGR3, PSMD3, PSMD11, PSEN1, PSMC3, CSNK1G2, PPARD, IGFBP1, EDN1, EEF2, CAMK2G, HNRNPH2, DDX5, SUMO1, PSMD1, PPP2R1A, HNRNPA3, HNRNPA1, PSMC5, RPSA, NPY5R, EIF2AK3, FLNA, GHRHR

Column: aging-16-205930-s001.pdf-1-ERO1A
Genes (49): DHX9, PKM, FLNC, PROK1, TFRC, PLEC, KRT17, PTPA, CDKN3, SERPINA6, ACTN1, RPS3, SOD1, GNAS, GRIN2B, GFPT2, NGF, AGT, THBD, POPDC1, CCT5, HNRNPL, GAPDH, DDOST, TKT, ALAS1, CHEK2, RPE65, KRT6A, MYH14, PIK3R1, ACTN4, KDM2B, CSE1L, TIMP3, PPP2R5E, CAND1, FAM50B, GABBR1, COMT, NOX4, UBA1, HSPD1, NOS3, DET1, GSN, DDX3X, CIRBP, EZR

Column: aging-16-205930-s001.pdf-1-CCNA2
Genes (50): ATP5F1A, ROCK2, DARS1, SLC25A10, TFEB, CAD, HDAC2, FBXO5, FGF8, TOP2A, ACLY, EEF1A1, KRAS, DCTPP1, CYP7A1, ALDH9A1, CYP21A2, FBXO22, TIMELESS, GMPS, ELANE, DEFB1, BAG2, NDUFS3, ABCC2, CHKA, RARS1, SMC2, HSPA1B, GCN1, MTHFD1, PTPDC1, CEBPB, CYP2D6, SMC4, TRPV1, KHSRP, DNAJC7, FBXO9, IARS1, ANAPC7, COPS8, MARS1, SRM, PHGDH, DYRK1A, SDHA, EPRS1, ERC2, DYNC1H1

Column: aging-16-205930-s001.pdf-1-EIF4A2
Genes (51): CACNA1C, SCYL2, TCP1, PCBP1, SETX, EFTUD2, OBI1, XRN2, USP11, GPRASP1, PABPC1, PABPC3, NXN, MTTP, AKAP8, CCT4, DDX3Y, PTBP1, KRT2, HNRNPD, SEC16A, MAP4, XRCC6, MCM7, RPN1, DHX15, PTGDS, PPP2R2D, GC, H2BC12L, RRH, CCT6A, XRCC5, KPNA1, GEMIN5, LMAN1, HNRNPM, DDX20, SCN8A, PRDX4, SLC25A5, ILF3, FAS, HNRNPF, SYVN1, PPP2R2A, KRT10, KHDRBS1, PABPC4, GARS1, DDX17

Column: aging-16-205930-s001.pdf-1-G0S2
Genes (50): RHO, ACHE, NFKB1, TSPO, IFNG, PDPK1, OXTR, DUSP1, UGP2, PLIN1, HK2, HERPUD1, CLEC1B, GHRH, TPT1, GPD1, RPS6KB1, ETS1, EIF4EBP1, HFE, PHB2, SNAI1, RBCK1, CYP3A5, PTEN, SF3A3, LDHA, ADH4, LDHB, PPP1R3C, CD63, TUBB3, VAPA, AZIN1, LDHC, SMAD3, SCT, MYBBP1A, GSTM3, SFTPC, TXNIP, LY96, TRRAP, GRIN2C, SDC3, IDI1, KCNH4, NLGN1, HLA-DMA, BACH1

Column: aging-16-205930-s001.pdf-1-CREB3
Genes (50): ALPP, TPTEP2-CSNK1E, TNRC6B, TAT, ELF5, SOX14, KISS1, VWF, STAG2, FBXL22, ENHO, ATF6, CP, DIO2, PEPC, TGFB1, NPS, ARHGDIA, ACTL6A, HSD11B1, BTBD9, ADCYAP1R1, PARP1, GCH1, SIX3, TWIST1, TYMS, INSL6, ADRA2A, IL2RA, PDC, HSP90AB1, KCNA2, TLK2, HNRNPDL, FBXL6, HNF1B, TPH2, OXT, FBXL12, ROCK1, NR1H4, AVPR1B, P2RX7, CTCF, IL1RN, PFAS, HSD11B2, ZNF704, FBXL8

Column: aging-16-205930-s001.pdf-1-RASSF8
Genes (50): TSHB, HOMER1, PSEN2, GLUD1, ZBTB20, MAP9, TCN1, FKBP5, MEN1, TCAP, YY1, DROSHA, CTXN3, LCORL, SCP2, OPRL1, PLAU, PNOC, TDO2, RBX1, UTS2, SPCS3, CARTPT, RHBDD1, KCNH7, TXNDC2, AHCY, NR4A1, SLC24A3, BSX, ID4, OR10R2, TANC2, KCTD8, FERD3L, VTA1, JUN, HCN2, GFAP, ZNF662, POF1B, HDX, BRF1, CYP2C19, BLZF1, BRMS1L, PELI2, CDC14C, NTRK1, GSK3A

Column: aging-16-205930-s001.pdf-1-PLK4
Genes (50): COX7B, NFKBIA, IDH1, MED30, USP46, RARG, PRKAR1B, NTRK3, MFSD2A, MED10, RND1, RRBP1, CCND1, THRA, PSMD13, SETD2, HCFC1, DHCR7, MYOD1, PRKAR2B, PPP4C, RFX4, KCND2, ATF5, DMAP1, ACBD3, CAMK2D, NUP88, PRKACB, G6PC1, IL2, NOTCH1, PRODH, TAF1, HNMT, SMC1A, ADRB3, RPS4X, UTS2R, SEC13, GNS, KMT2C, RING1, SMARCD1, HIF1AN, CDK4, PRKACG, DHFR, MT3, APOA4

Column: aging-16-205930-s001.pdf-1-CREB3L1
Genes (50): CCKBR, EIF3B, PTS, ME1, BRCA2, DDB2, CHRM1, SCN5A, ABCC4, SULT1A3, OPN3, NQO2, PTGS2, TIMP1, KCNMA1, CDH1, QDPR, BMP4, TRIM24, MAT1A, CYP8B1, DRD1, SLC6A2, CYP11A1, HSPG2, POU1F1, RPL38, MAT2A, RBL1, ZFHX3, MECP2, IL1A, RBM3, CYP1A2, USP21, PVALB, LIPE, RAPGEF3, GCKR, TCF7L2, GNRHR, GHSR, ST3GAL3, PAH, MRGPRX1, RPS6KA5, EIF4G1, FOSL2, CSNK1G3, ALDH2

Column: aging-16-205930-s001.pdf-1-TBXT
Genes (50): COX11, EEA1, RHNO1, ELOVL3, PNMT, ACER2, NFE2L1, GALNS, ECE1, PAX6, RNF2, LGR4, PSMD8, CALR, PAX4, SREBF2, CXXC1, ATF7, CHRNB2, CDH13, SLC48A1, HMOX2, BATF3, GDF15, SETD7, ADCY5, DLK1, SLC22A1, G6PC2, ANGPTL8, BOK, CASP8, BAG1, RPL4, CSN2, HEBP2, GLP1R, ABCC1, SLC27A1, H2AC6, STXBP1, CPS1, UBE2I, COP1, CYP2C8, MGMT, KMO, ACTB, MAP2K3, RAB27A

Column: aging-16-205930-s001.pdf-1-S100G
Genes (48): GNAZ, NABP2, PTMA, BACE1, INTS7, VAMP7, RAD9A, RAD17, FN1, CSF1, CLDN4, PTPRD, DCAF8, NEFH, AMBRA1, GRIN2A, CEBPZ, INTS3, SIRPA, SMN2, TOPBP1, DCAF7, PDE12, SPARC, HDAC9, SKIC8, AKAP13, GRIN1, NES, CDC34, MSH6, PLP1, MAP2K5, S100A1, UBE2N, UBE2K, IRS1, ACKR1, ADARB1, RAD1, CUL4B, CD47, NOL7, ASCL1, RAD18, PRF1, NEUROG1, CLDN1
